Paper: PMC8067646 (part 2 of 2)
Gene lists read by software from the paper's tables and supplementary files (Rummagene). Names were converted to human gene symbols, whatever the organism studied; row order is not kept.

Column: 12885_2021_8207_MOESM11_ESM.xlsx-DEMs_and_common_DEMs-Unnamed_20
Caption: A total of 114**5**  Additional file 11 : Supplementary Table 5. Differentially expressed RANs in our analysis
Genes (1125): IQANK1 GPX3 MAST1 AGRP S1PR1 KCNK3 ROBO2 HIF3A FUT2 CDH5 CXCL2 CA9 RANBP3L IL1RAPL2 CDC25A CST4 CNFN RHOV GFI1B CSF3 DAPK2 RSPO1 SLC25A48 ATP10B ERBB4 FXYD1 TGFBR3 KCNT2 BIRC5 ACVRL1 CDHR4 NEGR1 ABI3BP ZBTB16 SLC6A4 COCH KCNB1 ITIH5 ARHGAP6 FOSB KRT4 BTNL8 STX1A CATSPERD LARGE2 SCEL RADIL NOVA2 PACRG KNTC1 NDC80 SMIM45 CAVIN2 PI16 GSTM5 CFAP65 LOXHD1 KIF26B PTPRN CTHRC1 CENPA TTPA SNORC PGLYRP4 KRT81 NXPH4 SBSPON SALL1 SEC14L6 COX4I2 PADI4 OIP5 LRRC71 SPC24 DNAH9 IL11 TIMP3 GPT2 ITLN2 LDLRAD1 NECTIN4 TNR NLRC4 ATOH8 LY6D FOXI3 ZWINT KRT6A SCN7A LIMS2 LDB2 MKI67 TEK CFTR ONECUT2 RAD51 PAX7 KCNA5 CHEK1 FOXM1 HOXB13 ALDH1A2 CLEC14A FHL1 PERM1 SPMIP6 CARD14 HSD17B6 FFAR4 PZP OVCH1 CDCA3 PLPP2 HMGCLL1 TCEAL2 TMPRSS11E PTTG1 MMP13 IGF2BP1 BUB1B GJB6 PRSS35 PDZRN4 TNFRSF18 SLC24A4 BCL2L10 TRPM8 NPSR1 RASGRF1 CHRM2 GIMAP8 DMRTA2 TTK NXPH3 CNTN6 MMP12 TMEM100 CYP4B1 HSPA12B FAM107A CYS1 CFAP52 PTPN21 MEX3A HOXC9 HROB MMP28 CCBE1 NKPD1 SLCO4C1 ZNF385B ANKRD18B ADRB1 GPX2 PRC1 FGF11 MS4A2 FUT9 TDRD5 DIO2 ETV4 ADAMTS1 MMP3 CCDC169 PRB3 SOX17 DLX6 CSAG1 LRRC15 ORC6 CDK5R2 NRG3 ZYG11A RETN MME COL22A1 PCDH9 GPD1 F11 SLCO2A1 RAD54L ANGPTL1 CLSPN TMEM63C TRHDE HAS1 B4GALNT4 SPOCK1 WIF1 VGF CD300C PF4 ZNF536 UCHL1 RHBG UNC45B MMP10 KIF11 VSIG2 ART4 NGEF RBP4 CENPU ZIC2 ANXA3 ANKRD66 ITPKA HOXC11 MARCO LRRC32 BTNL9 CD5L OLR1 ANXA10 AURKB LEFTY2 SPTBN2 ARC ADGRE1 PPP2R2C NEK2 SULF1 RXRG GRHL3 HMGB3 KLK11 SHC3 CCNB1 CAV1 TMEM190 SAPCD2 C14orf132 FIBIN PODXL2 CDK1 RTBDN NXF3 SIX4 MGAT3 ESPL1 BUB1 SFTPA1 TMEM139 BAIAP2L2 LEPR NR0B2 RNF182 PIF1 ADAM12 RGCC HOXC13 PRSS2 PCDH10 GREM1 TMOD1 ATP13A4 GPRIN2 CDHR3 SACK1D TPSB2 SCARA5 KCNIP1 ADAMTS14 PDLIM2 MMP1 H2BC7 CYP27C1 AKR1B10 RSPH4A ARHGEF26 LIN7A EMCN PPARG CD36 IL33 PGR PCDH15 MYO7B DCC JPH4 MASP1 OGN SLIT3 PLAAT5 DEPDC1 SALL4 CLEC12A CENPI KL AGMAT WFIKKN2 SERTM1 C6 CRTAC1 PPBP SMTNL2 CDC45 MELK KIF20A RASGRP4 ARHGEF39 NEIL3 ZNF695 LHX5 PLXNB3 FOXF1 RECQL4 PTCRA CABCOCO1 WFDC1 RHBDL1 HSPB6 MAGEA3 FOLR3 IHH MYOCD SH2D4B CAMP ACTN2 PDZD2 ADCY8 KANK3 GNG4 KIF23 SH2D3C SIX1 SULT1C4 SEMA3B SYNDIG1L ARHGEF15 NCAPH CDH3 PPP1R14A GPR19 CA4 ECRG4 INA SUSD2 DRC1 CDH19 OVCH2 S100A2 AFF3 ERICH3 SFTPC DNA2 WDR38 WNT7A BLACAT1 ARHGAP44 SLC51B HPCA RCOR2 CYP17A1 LYPD3 MAPK4 PAFAH1B3 SPRR1B ANKRD1 IL31RA PGM5 ASPA HK3 CFAP141 COL11A1 NKAIN1 CGREF1 ANGPTL7 B3GNT3 SCN2B DTHD1 EFNA3 LGI3 CDCA5 CPA3 CACNG4 MS4A15 OVOL1 GGTLC1 HPDL FMO2 BARX2 CAPSL PID1 ANKRD22 C7 SFTPA2 ADTRP PYCR1 TTC29 TMEM213 HEG1 STEAP1 DRP2 KCNA4 ITLN1 BMP2 HYAL1 CCNB2 MAP1LC3C STOML3 CCNA2 STAC CBX2 PTCHD1 LRRN3 MMP11 CPB2 SNTN MUCL3 SLC5A8 RSPO4 TCF21 SLC2A1 CCDC185 FYB2 GDF10 CLEC3B SLC46A2 NR4A3 CASQ2 SHCBP1 FGFR4 HTR3A RAMP3 SPC25 POU4F1 GPIHBP1 FOXH1 GKN2 SPRED3 NALF2 FCN3 CCDC150 UNC93A DLC1 SGO1 MRC1 AKAP14 ACADL E2F8 PHACTR1 CEP55 RHBDL2 SVEP1 MCIDAS PGC PDK4 ZNF366 DLGAP5 MYH11 COL6A6 KCNJ15 C1QTNF6 CHI3L2 NUSAP1 GUCY1A2 TMEM132C DPEP2 CCK CST1 SYT14 LTBP4 TMEM184A HMGCS2 FAT3 CFAP77 CDCA8 PTPRH CENPF ROR1 ADH1A SPX ASPM PLAC9 PLCXD3 RBP2 ENTREP1 GPM6A ATP1A2 DUOX1 BMPER RIMS4 CD101 FGF10 PAX9 GATA6 LRRC18 SKA3 CHRNB4 CYP24A1 NOS1 C12orf56 MORN5 HOXC10 EPN3 CCM2L STARD8 CLEC1B SIRPB1 CNKSR2 SLC7A5 IQSEC3 IGF2BP3 MDK CENPE NKX3-2 COX6B2 CDKN2A PITX2 CHIA GNGT1 TSPAN19 ADGRD1 TAMALIN CIBAR2 ITM2A NTRK3 CXCL14 AKR1B15 MAD2L1 UBE2C IBSP CDCA2 LRRC36 GAL PKMYT1 CASS4 DCSTAMP KRTAP4-1 CIMIP1 H2BC17 LRRN4 STXBP6 TRIM71 GCOM1 PGLYRP3 ERCC6L TMEM150B KIFC1 DMBX1 CKMT1B TOP2A GRIA1 SLC15A1 DACH1 UPK3B JAM2 SERPINB5 ORC1 GINS4 PRAME OSCAR CRABP1 PCLAF TAL1 VIPR1 GRIK4 MAP3K15 NUF2 HSPB8 CCN5 CGNL1 WASF3 PITX1 CDCA7 RBBP8NL STARD13 SLC29A4 TK1 CXCL13 MMP9 VEGFD H1-3 CDC6 ST6GALNAC3 FAM181A KLK6 CHRDL1 SYNPO2L MYRF H2AC13 SCGB1A1 BARX1 CMTM2 SGCA CLDN5 KRT27 PLPP4 NDNF CFAP107 ADM2 ATP6V1C2 NKX1-2 CA3 PTGDS EDNRB ACKR1 HOXB9 LRRK2 IL5RA KIF4A SLC39A8 CCIN IQCN MYEOV IQGAP3 ECSCR FAM111B STYK1 GJB2 H3C4 ITGA8 ROPN1L RSPO2 PRSS3 RAB26 HECW1 FEZF1 PSAT1 SLITRK2 EXO1 ANKRD29 C1QTNF7 JCAD AGTR2 PECAM1 C10orf67 TRIM15 SRPX XDH CFD GIMAP6 OGDHL IL6 SLC5A9 LPL L1TD1 CCNE1 UHRF1 PLA2G4F AK4 ZMYND10 FBLN5 IGFL2 GPRIN1 CCDC85A AGER EME1 TMEM232 FAM162B GUCA1A KLB OR51E1 LYVE1 EFNA4 SEC14L3 IGSF9 SLCO1B3 CNR1 CYBRD1 CFAP161 FAM167A LMNTD1 MIOX SCUBE1 INSC MSR1 PSAPL1 HSD17B13 ALDH3B2 USHBP1 E2F2 NMUR1 APOBEC4 FILIP1 HBB CCDC141 EGLN3 MMRN2 PTPRB ABCA8 FCER1A CELSR3 PLA2G2F PEBP4 ADRA1A SKA1 VWA3A E2F7 HLF ECEL1 P2RX2 CIMIP6 MYOZ1 TUBA4B VWF APOA1 ALOX5AP SLIT2 NPR1 SYNPO2 KISS1R CCDC60 NTNG1 FREM3 ST8SIA6 GNG11 ADGRB3 TNS4 SH3GL2 PTH1R HHIP LRP2 SYT12 PTGFR H2BC5 FCGR3B SEC14L4 SCN8A HOXA10 ALPL KNL1 ELAPOR2 GCSAML LGR4 TMC2 SYT15 IL36G AVPR2 HOATZ KIF2C AOC3 DEPDC1B LAMP3 ZBBX NRGN SSTR1 CACNG6 PKNOX2 SCNN1G ADAMTSL4 ALOX5 PDX1 DES TRIM58 RTKN2 MYOC EFCC1 SPP1 CASKIN1 C4BPA DNAAF6 IL7R AGTR1 GLP2R MYCT1 FRMD3 EFNA2 ADAMDEC1 TROAP CDC20 CCNO BRDT KIRREL2 F12 C5AR1 COLEC12 PLK1 DUSP9 ASF1B GRK5 PKHD1L1 LMTK1 VSIG4 ANGPT4 TMT1A GPBAR1 GINS2 CLDN18 ERVFRD-1 ALPP CALCRL KLF15 PADI1 HMMR FGD5 LHX2 LHFPL3 FDCSP ST6GALNAC5 CDT1 RASIP1 SLC25A10 BRIP1 ERG CDO1 PROM2 IRX1 CD300LG SCN1A GFRA1 FGR DYNLRB2 OTX1 CRABP2 FABP4 SLC19A3 SGCG MAMDC2 MELTF ZBED2 IL20RB CTXND1 KHDRBS2 PTPRQ IL36RN MYBL2 BMX KIF18B CCNP AURKA SPOCK2 SELP XRCC2 ERFE AARD CD52 KIR3DL1 SCN4B GPER1 CHRNA5 SP8 TBX4 CFP DPP6 PRX PCOLCE2 TNNC1 GPR87 COL1A1 C1orf87 CACNB4 CTNND2 TMEM88 TBX2 TFAP2A DLL3 MCM10 IGSF10 GALNT14 SPAAR PRG4 PEAR1 COL4A3 CCL23 CFAP276 TUBB2B LEMD1 CHRM1 PTPN5 COL10A1 SIGLEC11 THBS2 FHL5 MT1M RS1 APCDD1L CBLC GYPE CCL14 ARHGAP31 ANLN H2AC17 CYP2F1 CPED1 TERT TPX2 PCARE DNAI1 PLAC1 ALKAL2 MYZAP NME1 EZH2 CORO2B PCSK2 EPYC TMEM212 TICRR CNTFR SPARCL1 KRT16 TUBB3 SOHLH2 RMI2 MFSD2A TNS1 GPR146 ESCO2 RASAL1 ENTREP2 DCDC2 RDM1 DNASE2B TEX11 HIGD1B ALPK2 CPXM1 EEF1A2 ODAM GPC5 CD93 COL17A1 SMAD6 KIF14 NKD1 EMP2 FOXE1 NKAPL DNAI2 DKK2 ALAS2 RAB3B FAM110D STRA6 SEMA3G ADGRE3 CKAP2L TEKT1 ABCA3 CLIC3 SACK1A RRM2 GPR17 ANOS1 TFR2 KIF15 PDE1C NPW H2BC9 MCEMP1 COLEC10 GLIPR2 UCN2 NCAPG RGS20 ESPN KREMEN2 CAMK2N2 MACROD2 NMU FERMT1 DOK2 CENPK H2AC8 LOC102723475 SCG5 TRIP13 MFAP4 LIPN SLC1A1 ADRA1D EDN1 SLC5A1 SLC7A11 CPAMD8 GTSE1 SPAG5 CSRNP1 PBK TMPRSS4 GIMAP1 HJURP STX11 CPNE7 KRT83 ADGB CXCR2 INHA SOX11 PIP5K1B MSRB3 GSTA3 TCN1 H3C12 PLEKHN1 SLC44A5 SFRP5 NPNT IL22RA2 ABCA12 SCGB3A1 TPSAB1 FCN1 FGF19 C8B RGS22 GPC2 PRSS1 CYP27B1 CLIC5 KIF17 GINS1 WDR62 CD300LF C2CD4A CILP2 TNXB PIMREG CLEC1A PLEK2 CBY2 TSACC TIE1 SPN ARSH GIPC2 SHOX2 HPSE2 SCGB3A2 CNGA4 C20orf202 CABYR ACOXL WFDC12 TEDC2 ESAM YBX2 FPR2 TPPP3 INMT UBE2T SLC2A5 CDKN3 PREX2 ANGPT1 MS4A8 NCKAP5 COL3A1 VEPH1 NECAB1 KCNJ5 NETO1 IL33R HMGA2 STIL HELLS OMG RAMP2 TENT5B WWC2 LILRA5 MMRN1 ADAMTSL3 ADRB2 TUBB1 AQP1 TPPP CYP3A7 POLQ MAGEA6 CYYR1 TNFSF11 HBA2 MND1 GPA33 POLE2 H1-4 MROH9 GABRA3 PLA2G1B COL6A5 FBN3 SEMA5A SLC24A2 C6orf118 LRRC2 SPAG6 SLC6A13 KANK4 LYPD1 SLC27A6 H2BC8 ADCYAP1R1 ID4 ADH1B EPAS1 SPTSSB SLPI PALMD CACNA2D2 SLC14A1 MAP7D2 GLDN DRC5 FLRT3 ALOX15 COL7A1 CTSG TESMIN PRAM1 ACKR4 FAM216B MUSK ACSS3 ABCG2 MS4A7 GAD1 HORMAD1 ROBO4 TLR8 CDC25C CXCR1 DNASE1L3 MYO3B NR4A1 ADAMTS8 DMBT1 XAGE2 SFTPD HS6ST2 RAI2 ADGRF4 RXFP1

Column: 12885_2021_8207_MOESM10_ESM.docx-0-Node2
Caption: Based on the miRNA prediction from 5 lncRNAs, we identified 29**4**  Additional file 10 : Supplementary Table 4. The qualified lncRNA-miRNA and miRNA-mRNA pairs were constructed in the ceRNA network
Genes (91): THBS2 COLEC12 RAB3B WWC2 C10orf67 CEP55 EDN1 ID4 CAV1 FERMT1 E2F2 MMP13 MELK MYRF HEG1 ADAM12 MYOC FAT3 SERTM1 MSR1 RXFP1 TMEM100 GPRIN2 HHIP SLC1A1 AGMAT SIX4 TPPP PPARG SLIT3 PLCXD3 E2F7 UHRF1 C6orf118 SMAD6 ERG RCOR2 EGLN3 BMP2 SIX1 DEPDC1 POLQ SHOX2 ARHGEF26 DLC1 OTX1 ALPL GRIK4 ACADL SLC7A11 KIF23 ANKRD29 NEGR1 RHOV NCKAP5 GINS4 RIMS4 ELAPOR2 HMGB3 MYBL2 SULF1 CYBRD1 SACK1D HELLS PRG4 PCDH10 CHRDL1 KCNB1 ARHGAP6 HIF3A ONECUT2 MYOCD S1PR1 MME SLC6A4 NPNT NTRK3 KIF11 RRM2 CBX2 STARD13 SLC24A2 SLC7A5 STARD8 NCAPG IL11 COL1A1 CELSR3 IGF2BP1 PCSK2 KLB
